Paper: PMC9886904
Source: Rummagene, which extracts columns of genes from supplementary tables. Genes are given as human symbols even where the study used another organism, and not in the table's order.

Column: 41598_2023_28826_MOESM6_ESM.xlsx-Supplementary_Table_S5_New-Unnamed_12
Caption: full lists of GO term clusters and enrichment analysis is provided in Supplementary Tables **S6**  Supplementary Information 6
Genes (170): JAM2, GABRD, FAM186A, CRNKL1, TEX35, ROR2, TTC34, DDX46, TFCP2, PANK4, AURKB, STOML3, IKBKB, PCSK5, MIB2, CYYR1, SV2C, SLC25A35, SLC1A1, NHLRC3, DNAH2, LHFPL6, KAT6A, DAZAP2, HES7, CDC37L1, A1BG, JAK2, HMGCR, CPEB4, ZNF329, ATF1, RPL26, POLB, MZF1, PRKCZ, MAP3K7CL, SFRP1, AQP6, NSG2, MYH10, SKI, TNFRSF14, SLC11A2, STX7, FREM2, GLIS3, ZSCAN1, ASXL2, POMC, ODF4, ANKRD31, XTBD1, NCKAP5L, LARP4, ANK1, EFR3B, ZNF804B, RER1, TNFSF13, VDAC3, DIP2B, HEMK2, CERT1, ARHGEF15, GOLGA7, POLR2A, ZSCAN18, SMAGP, KIF3C, PDCD1LG2, GNAQ, RACGAP1, MMEL1, IQGAP2, RWDD2B, MRPL39, CHD3, LDLRAD4, LETMD1, ABL2, PLXDC2, SAR1B, FAIM2, ITSN2, JADE2, SYK, SOX15, DNAJC27, HIGD1C, UFM1, MOXD1, ADAMTS1, ZBTB4, PROSER1, SEC24A, GALNT6, SMIM19, APP, PRUNE2, CFAP61, PHF14, NDEL1, ALOX12B, FAM20B, ALOXE3, FSTL4, CERS5, PLCH2, TRIM28, GABPA, TRPC4, SLC4A8, ZSCAN22, SMARCD1, CLEC10A, GNB1, DNMT3A, SLC24A3, RALGPS2, SLC20A2, RALGAPA2, SEC16B, ZNF274, EXOSC8, CENPO, AP3M2, CHRNA6, LIMA1, FMNL3, PLGRKT, POU6F1, LTN1, VDAC1, CELA1, SCN8A, CNTROB, POC5, VNN1, NCOA1, ZNF135, CFAP69, POLK, TMBIM6, RIN2, SLC16A13, AUH, MORN1, CDKL3, DLG4, POSTN, MC5R, ACADVL, SUPT20H, VPS13A, VWDE, ADAMTS5, RASAL2, PER1, SMAD9, THSD7A, SPATA6L, GINS4, GPAT4, CHRNB3, SCIN, ZNF606, ALOX15, ADCY3, GNA14

Column: 41598_2023_28826_MOESM6_ESM.xlsx-Supplementary_Table_S5_New-Unnamed_13
Caption: full lists of GO term clusters and enrichment analysis is provided in Supplementary Tables **S6**  Supplementary Information 6
Genes (215): FOXB2, BIN2, CSRNP2, CHRNB3, CFAP74, ME2, MRPL39, TNFSF12, ALOXE3, POU6F1, ANKRD65, VDAC3, DLG4, HSPA4, ACVRL1, SCIN, NPHS2, DNMT3A, CFAP61, MFSD2B, CRHBP, DKK4, ENO3, LDLRAD4, GABRD, INTS11, ALOX15, ADAM22, SAMD11, GNA14, NFIL3, CELA1, CDKL3, ISG15, SKI, STX7, CRNKL1, CERT1, CCN2, PRR16, MRO, STEAP2, NAA20, HES4, SLC71A2, ZFP3, NSG2, FAM20B, LETMD1, MC2R, KRT84, POLR2A, JAM2, RFK, ZNF804B, ANK1, STC2, ABL2, ADAMTS1, FSTL4, SEC16B, SMAD4, MZF1, RALGPS2, COG6, KAT6A, GABPA, CLEC10A, SOX9, ROR2, TRPC4, MOXD1, JAK2, MIMS1, MEX3C, ZBTB45, SMIM19, CHRNA6, ACVR1B, ASXL2, EFR3B, GNB1, CHD3, ATAD2B, CDC37L1, FXR2, WDCP, POC5, SYK, HGSNAT, RALGAPA2, KIF1C, KRT75, TRIM28, AXDND1, DVL1, SUPT20H, PSAT1, RIN2, SCN8A, NHLRC3, AP3M2, NOC2L, POSTN, VNN1, THSD7A, F2RL1, DNAH2, DAZAP2, EIF4A1, AGGF1, ALOX15B, DIP2B, POLB, SLC35E2B, PROSER1, PELP1, CENPP, SRI, RASAL2, NCOA1, AUH, VDAC1, APP, SKP1, LARP4, ITSN2, SPAG7, CCNL2, EFNB3, ANKRD31, ALOX12B, INTS10, FREM2, KRT80, PPP2CA, GLIS3, GUCY2D, CD68, ZNF329, IKBKB, AURKAIP1, ADAMTS5, SLC4A8, ZNF274, MRPL20, TFCP2, ZCCHC10, VPS13A, CPEB4, IARS1, GNAQ, ZSCAN1, STOML3, MIB2, FGF11, SF3B6, SLC11A2, A1BG, KRT85, TMEM52, ZNF484, RABEP1, KDM6B, ZSCAN18, TDRD5, MC5R, THAP1, ATF1, NADK, F2R, SV2C, IQGAP2, CNTROB, CYYR1, ATP5PF, PRUNE2, CEP78, TCF7, TEX35, UFM1, ACAP3, ZNF8, SPATA6L, SAT2, KLHL29, PLXDC2, PRKCZ, SCIMP, FAM186A, CHRNB1, DNAJC27, TOR3A, SLC1A1, ACADVL, NLGN2, POMK, HEMK2, HOOK3, PHF14, RNF170, FAM163A, MSX2, FNTA, LIMA1, TMEM106B, TEX47, STEAP4, LHFPL6, SPTLC1, GALNT6, ADCY3, NR4A1, SLC20A2, VWDE

Column: 41598_2023_28826_MOESM2_ESM.xlsx-Supplementary_Table_S1-Unnamed_12
Caption: cut-off criteria (Benjamini < 0.05 or FDR < 0.05), are listed in Supplementary Table **S2**  Supplementary Information 2
Genes (137): TIMM23, TTC7A, DLG4, ZBTB4, ADIPOR1, OR56A4, RNF213, SLF1, VSTM4, OR52B6, ZFAND3, CHAT, NPLOC4, MAP2K4, GLP1R, EPCAM, DNAH5, ENDOV, PARG, BTBD9, STARD3NL, KDM5B, BAIAP2, KIF1C, INPP4B, ACADVL, KATNBL1, AKT3, CCDC137, ZNF263, TMEM183A, SDCCAG8, CAMTA2, PTPN20, ENO3, MSH2, SHISA6, MMP25, DNAJA3, TNFSF13, SOX15, TRIM22, BAHCC1, SLX4, ARB2A, HGS, RPTOR, PIGF, CEP170, EXOSC8, UBQLN3, NME8, HMOX2, GCGR, DCLK1, EPAS1, SOCS5, ZNF200, OGDHL, MDGA1, NBEA, PPFIA4, PTPN7, SCIMP, ZNF18, SRBD1, PRKCE, DRGX, SRL, POLR2A, CREBBP, SRRM2, ELF3, PNPLA8, GLO1, WSCD1, ASPSCR1, NLRP1, CLEC10A, PPP1R12B, ARHGAP22, CRIPT, OR4K2, ZBTB18, OR56B1, ALOX15, ERCC6, IFT38, TRIM6, CCDC57, SUPT20H, TRPC4, SLC12A6, MCFD2, SLC38A10, CCNA1, DNAH8, NUP88, RABEP1, FAAP100, ZNF205, ADCY9, POSTN, SMAD9, OR52E4, MCTP1, AVEN, NMRAL1, RNPEP, NAA60, OR52E2, NCOA4, LRRC45, AMPH, ZSCAN10, OR51S1, OR51V1, TRIM34, TFAP4, OR51A4, RFXAP, CDIP1, CSNK1D, SPART, DNAH9, KIAA0825, WDFY4, OR51B4, ADORA1, SERTM1, MAPK8, NR2F1, SLC16A13, LGR6, LMTK1, NRCAM, DHX33

Column: 41598_2023_28826_MOESM2_ESM.xlsx-Supplementary_Table_S1-Unnamed_13
Caption: cut-off criteria (Benjamini < 0.05 or FDR < 0.05), are listed in Supplementary Table **S2**  Supplementary Information 2
Genes (167): WDFY4, USP38, RFNG, ADIPOR1, ADCY9, AMPH, BAHCC1, PLD5, ARHGAP22, SRL, VPS41, DNAH5, CAMKMT, SLC38A10, ANKS3, PITPNM3, OR52R1, SLC16A3, MYH2, CD7, MYH13, MYH1, SKIC3, SOCS5, CHI3L1, CMTR1, CCNA1, EPAS1, OR51B6, CYB5R1, OR51E2, SMTNL2, MMP26, FAM81B, PPFIA4, TTC7A, IL15, ADPRM, SUPT20H, FGD2, KIF1C, BAIAP2, SLF1, SPART, OR52K1, ARSK, TRAP1, OR51A4, ASPSCR1, SLC13A5, SPNS3, CEP170, ZNF500, KIAA0753, POU6F2, OR52I1, RABEP1, DERL2, PRKCE, OR4K1, AKT3, TRIM22, LMTK1, ALOX15, C16orf96, OR52E2, KIAA0825, OR51B4, SYT2, TMEM247, MED31, RFXAP, TMEM220, POSTN, PIGF, PIRT, GAB1, DRGX, MAPK8, OTULINL, MYH4, NMRAL1, DNAJA3, FBXO39, OR52A5, OR52H1, MAB21L1, NLRP1, UBE2G1, EPDR1, TRIM21, SEC14L5, ACTG1, PPL, FREM2, ENO3, MCFD2, MGRN1, NBEA, PTPN20, OR4K5, SLX4, SIX3, OR52E1, DCXR, OR52B6, DCLK1, OR51M1, EXOSC8, INPP4B, RNF8, STOML3, UBQLNL, SERTM1, SMAD9, SRBD1, CSNK1D, NUP88, CDIP1, MDGA1, NAGPA, HGS, ZFAND3, FASN, GGT6, BTBD9, OTULIN, TRIO, SIX2, NOTUM, NPLOC4, OR51F1, OR51V1, UFM1, MYH3, TXNDC17, RABIF, CREBBP, ZFP3, KDM5B, CCDC137, CCDC57, SPAG7, TMEM238L, GCGR, TMEM183A, VSTM4, DUS1L, SHISA6, SCIMP, PELP1, MCTP1, SDCCAG8, XAF1, OR51A7, DNAH9, PIM1, SCO1, NAA60, TRPC4, TRIM6, ZNF263, OR52J3, ERCC6, WSCD1, STARD3NL, OR51S1

Column: 41598_2023_28826_MOESM10_ESM.xlsx-Supplemental_Table_S9-Unnamed_12
Caption: The list of GO term annotations and pathway descriptions is provided in Supplementary Table **S10**  Supplementary Information 10
Genes (150): EGFR, SPG7, ANKLE2, ITCH, TASOR, CPNE7, CDK5RAP1, INTU, RNF207, BPIFA1, PIEZO1, CBFA2T3, MYH7B, ZNF268, IARS1, H6PD, TMF1, EP400, EOGT, SPAG6, DRC4, CHMP1A, FHIT, KCNAB2, PLK4, EMB, HECW1, PHF2, NEBL, RAN, COA1, ZNF341, MMP17, FANCA, NCOA6, NTM, CENPP, MDFIC2, CBX2, IL17RD, CYTH1, SFSWAP, POLE, ADGRD1, ZNF84, ZNF276, GALNS, LARP1B, TOX3, DNAH17, IPPK, LANCL2, STK17A, ZNF605, DNAH12, CADPS, GPR153, ESPN, RNF166, ZC3H18, BANP, TMEM201, ELF2, MITF, CHMP4B, FAM120A, LMOD3, CLSTN1, USP36, NMNAT1, VPS9D1, PIGU, FBRSL1, SNTA1, GAA, APPL1, ERC2, FOXP1, TBC1D16, GALNT9, TCF25, PLEKHG5, CHD5, KLHDC4, SLC25A33, ACSF3, ARHGEF3, VOPP1, PUS1, GPR157, COMMD3, NECAB3, JAM3, KIF1B, SLC7A11, TP53INP2, WNK2, BICD2, ASIP, OPCML, RALY, MFSD8, ACOT7, TAFA4, RBP7, UBA3, SNAI3, SLC2A5, TAS1R1, CA5A, DYNLRB1, SLC7A5, RERE, TRPC4AP, DEF8, NCAPD3, JPH3, SPSB1, BLVRA, ANKRD11, HCN1, FGD3, GSS, CA6, MLLT10, CHD9, HSPA4L, ANHX, GOLGA3, CHFR, EDEM2, DNAJC1, ASB14, SLC71A2, ENO1, UBE4B, ENPP7, FRMD4B, CDH15, PARP8, ZNF140, CBFA2T2, PIK3CD, IGSF9B, ARL6IP5, CACNA2D3, NPHP4, PTPRG, NOL8, DPEP1

Column: 41598_2023_28826_MOESM10_ESM.xlsx-Supplemental_Table_S9-Unnamed_13
Caption: The list of GO term annotations and pathway descriptions is provided in Supplementary Table **S10**  Supplementary Information 10
Genes (169): TOX3, COA1, GALNS, SLC25A33, EIF2S2, ERRFI1, CBFA2T2, MVD, PGRMC2, AJAP1, MDFIC2, NTM, LANCL2, ARF4, GOLGA3, SLC26A11, ZNF169, UBE4B, RALY, LARP1B, DNMT3B, DRC4, RAB33B, CBX2, CHD9, APPL1, ZNF84, WNK2, NINJ1, CDK5RAP1, CHMP4B, SLC2A5, PTPDC1, ENO1, PGAM5, NOC4L, BPIFB6, BPIFB2, CARD19, EGFR, PLK4, DENND6A, H6PD, TCF25, PDE12, CA6, RPTOR, RPGRIP1L, CENPP, DYNLRB1, IGSF9B, HCN1, GLB1L3, SPIRE2, IPPK, MLLT10, ANKLE2, FRMD4B, ZC3H18, MITF, HSPA4L, CYBA, CBX4, COMMD3, DDX51, ABHD18, ZNF268, SNTA1, NCAPD3, ANKRD11, NAA15, PIEZO1, EMB, SPSB1, CARD14, EIF4E3, RERE, PARK7, FOXP1, TRAPPC2L, ITCH, EP400, PHF2, ENDOV, NMNAT1, CCDC66, PTPRG, SNAI3, FEZF2, TASOR, CBX8, MAML3, CDT1, COMMD7, MFSD8, CPNE7, ARHGEF3, PARP8, VPS9D1, OPCML, DEF8, DNAH12, LZIC, SPAG6, GALNT9, SUN5, CDH15, FBRSL1, GAA, NECAB3, NPTX1, BPIFA2, NPHP4, AKTIP, CHFR, DNAJC1, BPIFB1, BPIFB3, BPIFA1, RNF213, SEC61G, CLSTN1, ASB14, CBFA2T3, ZNF276, ANHX, ISL1, RBL2, SETD7, ACAD8, FTO, CADPS, ZNF140, FAM120A, BANP, TMEM201, PIK3CD, EIF4A3, GLB1L2, GPR157, FLNB, B3GAT1, CHMP1A, ACSF3, BLVRA, ARMC3, PIP4K2A, KIF1B, EFCAB8, INTU, SUSD3, POLE, BICD2, SLMAP, RBP7, TBC1D16, ASIP, SLC22A31, IL17RD, PROK2, ELF2, SLC45A1, BPIFB4, FANCA, ERC2, ZNF341, VOPP1, PXMP2, RBFOX3
